Paper: PMC10775416
Source: Rummagene, which extracts columns of genes from supplementary tables. Genes are given as human symbols even where the study used another organism, and not in the table's order.

Column: med-2023-0875.nxml--Pathway
Caption: for further study. The gene expression enriched in this signaling pathway is listed in **Table 1**  Genes enriched in the cGMP-PKG signaling pathwaycGMP–PKGSLC8A1EDNRBATP1A2KCNJ8CREB3L4PRKG1PDE5AMYH6PLNNPPC
Genes (10): ATP1A2, CREB3L4, EDNRB, KCNJ8, MYH6, NPPC, PDE5A, PLN, PRKG1, SLC8A1
